Paper: PMC7806950
Source: Rummagene, which extracts columns of genes from supplementary tables. Genes are given as human symbols even where the study used another organism, and not in the table's order.

Column: main.nxml--Unnamed_0
Caption: are part of embryonic programs or developmental pathways that are deregulated by DUX4 misexpression (**Table 1**)  Changes in DUX4-dependent gene expression following targeting of dSaCas9-repressors to DUX4KREMEN2FRAS1TRIM14FRZBCOL9A2TYMPCMPK2SPTBN5GRIA1TPPP3LY6EPARP14ACSM5PRELPTM6SF1ITGA8COL10A1
Genes (17): ACSM5 CMPK2 COL10A1 COL9A2 FRAS1 FRZB GRIA1 ITGA8 KREMEN2 LY6E PARP14 PRELP SPTBN5 TM6SF1 TPPP3 TRIM14 TYMP

Column: mmc2.xlsx-KRAB_Significant-DEGs-Table_S2_Significant_DEGs_following_targeting_of_dSaCas9-repressors_to_DUX4
Caption: differentially expressed genes (DEGs), consistent with an innate immune response, strongly supports this conclusion (**Table S2. Significant DEGs following targeting of dSaCas9-repressors to DUX4**)  Table S2. Significant DEGs following targeting of dSaCas9-repressors to DUX4
Genes (178): ABCA12 ACSM5 ACTG2 ADGRB1 ADRA2B ANKRD29 ANXA10 APOBEC3D APOL1 APOL3 ASPA ATP2A1 B2M BANK1 BATF2 BGN BPI BST2 C1R C1S C2 CASP1 CCKAR CD226 CDS1 CELSR1 CFB CHAC1 CHST6 CIMAP1B CMPK2 CNN1 COL10A1 COL24A1 COMP CYP2E1 DDX25 DDX60 DLX3 DNAH12 DOK6 EN2 EPHA7 EPSTI1 EPYC ESRRG ETV7 FBN2 FBXO39 FER1L5 FLG2 FRZB GBP4 GDF5 GLIPR1L2 GPAT3 GPNMB GRIA1 GRIN2B GSG1 H4C13 HERC5 HERC6 HLA-A HLA-B HLA-C HLA-F HLA-G HRCT1 HRNR HS6ST2 ID1 IFI27 IFI44 IFI44L IFI6 IFIH1 IFIT1 IFIT2 IFIT3 IFITM1 IL21R IL27RA IL5 INHBE IRF6 IRF9 ISG15 KCNG1 KIAA1755 KRT18 LAMP5 LCNL1 LGALS3BP LGALS9 LOC124900286 LOC124904411 LRGUK LTK LY6E MASP1 MDK MNDA MROH9 MUC20 MX1 MX2 MYRIP NECTIN4 NEURL1 NIBAN1 NPAS3 NRGN OAS1 OAS2 OAS3 OASL OR52H1 OTOF PARD6A PARM1 PARP14 PARP9 PATL2 PCDH1 PDE6A PDPN PKP2 PLEKHA7 PLSCR1 PPARGC1B PSAT1 PTN PYGM RAB27B RASL11B REC8 RFX8 RGR RIGI RIMS3 RNF144A RSAD2 SAMD11 SAMHD1 SBK2 SCN2A SEPTIN4 SERPING1 SLC14A2 SLC15A3 SLC35G6 SLC47A2 SLC7A2 SLC7A4 SLC7A8 SLCO2A1 SMTNL1 SOX5 SPNS2 SPTBN5 SULT1E1 SYT15 TAGLN TCN2 TLDC2 TLE2 TLR3 TM6SF1 TMEM229B TNFRSF10D TNFSF10 TSLP USP18 VCAM1 WDR17 XAF1 ZNF536

Column: mmc2.xlsx-KRAB_Significant-DEGs-Unnamed_14
Genes (175): ABCA12 ACSM5 ACTG2 ADGRB1 ADRA2B ANKRD29 ANXA10 APOBEC3D APOL1 APOL3 ASPA ATP2A1 B2M BANK1 BATF2 BGN BPI BST2 C1R C1S C2 CASP1 CCKAR CD226 CDS1 CELSR1 CFB CHAC1 CHST6 CIMAP1B CMPK2 CNN1 COL10A1 COL24A1 COMP CYP2E1 DDX25 DDX60 DLX3 DNAH12 DOK6 EN2 EPHA7 EPSTI1 EPYC ESRRG ETV7 FBN2 FBXO39 FER1L5 FLG2 FRZB GBP4 GDF5 GLIPR1L2 GPAT3 GPNMB GRIA1 GRIN2B GSG1 H4C13 HERC5 HERC6 HFE HLA-A HLA-B HLA-C HLA-F HLA-G HRCT1 HRNR HS6ST2 IFI27 IFI44 IFI44L IFI6 IFIH1 IFIT1 IFIT2 IFIT3 IFITM1 IL21R IL27RA IL5 INHBE IRF6 IRF9 ISG15 KCNG1 KIAA1755 KRT18 LAMP5 LCNL1 LGALS3BP LGALS9 LRGUK LTK LY6E MASP1 MDK MNDA MROH9 MUC20 MX1 MX2 MYRIP NECTIN4 NEURL1 NIBAN1 NPAS3 NRGN OAS1 OAS2 OAS3 OASL OR52H1 OTOF PARD6A PARM1 PARP14 PARP9 PATL2 PCDH1 PDE6A PDPN PKP2 PLEKHA7 PLSCR1 PPARGC1B PSAT1 PTN PYGM RAB27B RASL11B REC8 RFX8 RGR RIGI RIMS3 RNF144A RSAD2 SAMD11 SAMHD1 SBK2 SCN2A SERPING1 SLC14A2 SLC15A3 SLC35G6 SLC47A2 SLC7A2 SLC7A4 SLC7A8 SLCO2A1 SMTNL1 SOX5 SPNS2 SPTBN5 SULT1E1 SYT15 TAGLN TCN2 TLDC2 TLE2 TLR3 TM6SF1 TMEM229B TNFRSF10D TNFSF10 TSLP USP18 VCAM1 WDR17 XAF1 ZNF536

Column: mmc2.xlsx-HP1a_Significant-DEGs-Table_S2_Significant_DEGs_following_targeting_of_dSaCas9-repressors_to_DUX4
Genes (105): ACTG2 ADRA2B ANGPTL7 APOA1 APOL1 APOL3 APOL5 ASPA B2M BST2 BTN3A2 BTN3A3 C1R C1S C2 CASP1 CCN5 CD36 CD68 CFB CIMAP1B CMPK2 CNN1 COL10A1 CP CRYBG1 CSTA CYP1B1 EN2 EPHA7 EPSTI1 EPYC ETV7 FRZB GPRC5C GRIA1 H2BC26 HERC5 HERC6 HLA-A HLA-B HLA-C HLA-F HLA-G ID1 IFI27 IFI44 IFI44L IFI6 IFIH1 IFIT1 IFIT2 IFIT3 IFITM1 INHBE IRF6 ISG15 ITGA8 KREMEN2 KRT18 LAMP5 LGALS3BP LMOD1 LY6E MASP1 MDK MX1 MX2 OAS1 OAS2 OAS3 OASL OTOF PARP14 PARP9 PDPN PSMB9 PTN PTPRO RIGI RNF144A RSAD2 RTP4 SAMHD1 SCN2A SCRG1 SEPTIN4 SERPING1 SLC15A3 SLC6A15 SLN SPTBN5 SULT1E1 TAGLN TCN2 TLR3 TM6SF1 TNFRSF10D TNFSF10 TPPP3 TRIM14 TYMP USP18 VCAM1 ZNF536

Column: mmc2.xlsx-HP1a_Significant-DEGs-Unnamed_13; mmc3.xlsx-Sheet4-Table_S3_Comparison_of_DEGs_following_targeting_of_dSaCas9-repressors_to_DUX4
Genes (104): ACTG2 ADRA2B ANGPTL7 APOA1 APOL1 APOL3 APOL5 ASPA B2M BST2 BTN3A2 BTN3A3 C1R C1S C2 CASP1 CCN5 CD36 CD68 CFB CIMAP1B CMPK2 CNN1 COL10A1 CP CRYBG1 CSTA CYP1B1 EN2 EPHA7 EPSTI1 EPYC ETV7 FRZB GPRC5C GRIA1 H2BC26 HERC5 HERC6 HFE HLA-A HLA-B HLA-C HLA-F HLA-G IFI27 IFI44 IFI44L IFI6 IFIH1 IFIT1 IFIT2 IFIT3 IFITM1 INHBE IRF6 ISG15 ITGA8 KREMEN2 KRT18 LAMP5 LGALS3BP LMOD1 LY6E MASP1 MDK MX1 MX2 OAS1 OAS2 OAS3 OASL OTOF PARP14 PARP9 PDPN PSMB9 PTN PTPRO RIGI RNF144A RSAD2 RTP4 SAMHD1 SCN2A SCRG1 SERPING1 SLC15A3 SLC6A15 SLN SPTBN5 SULT1E1 TAGLN TCN2 TLR3 TM6SF1 TNFRSF10D TNFSF10 TPPP3 TRIM14 TYMP USP18 VCAM1 ZNF536

Column: mmc2.xlsx-HP1g_Significant-DEGs-Table_S2_Significant_DEGs_following_targeting_of_dSaCas9-repressors_to_DUX4
Genes (140): ACSM5 ACTG2 ADRA2B ANGPTL7 APOA1 APOL1 APOL3 APOL4 APOL5 ASPA ATP2A1 ATP8B3 B2M BST2 BTN3A1 BTN3A2 BTN3A3 C1QL1 C1QTNF7 C1R C1S C2 C3 CASP1 CCKAR CCL2 CCN5 CD36 CD68 CDC42BPG CFB CHRND CIMAP1B CKM CLEC18A CMPK2 CNN1 COL9A2 CSTA CXCL8 DDX60 EPSTI1 EPYC ETV7 FRAS1 FRZB GCH1 GDF5 GRIA1 GRIP2 GSG1 HELZ2 HERC5 HERC6 HES4 HLA-A HLA-B HLA-C HLA-F HLA-G HS6ST2 ID1 IFI27 IFI35 IFI44 IFI44L IFI6 IFIH1 IFIT1 IFIT2 IFIT3 IFITM1 IL15RA IL20RA IL27RA IL6 IRAG1 IRF6 IRF9 ISG15 ITGA8 KREMEN2 KRT18 LAMP5 LGALS3BP LGALS9 LMOD1 LTK LY6E LY75 MAPK15 MASP1 MDK MX1 MX2 NPNT OAS1 OAS2 OAS3 OASL OTOF OVCH2 PARP14 PARP9 PATL2 PLAAT4 PLEKHG4B PLSCR1 PRELP PSMB8 PSMB9 PTN RIGI RSAD2 RTP4 SAMHD1 SCN2A SCRG1 SCT SEPTIN4 SERPING1 SLC15A3 SLC1A2 SLN SPTBN5 ST8SIA6 SULT1E1 TAGLN TLR3 TM6SF1 TMEM229B TNFRSF10D TNFSF10 TPPP3 TRIM14 TYMP USP18 UTS2R VCAM1 VGLL2

Column: mmc2.xlsx-HP1g_Significant-DEGs-Unnamed_14; mmc3.xlsx-Sheet3-Table_S3_Comparison_of_DEGs_following_targeting_of_dSaCas9-repressors_to_DUX4
Genes (139): ACSM5 ACTG2 ADRA2B ANGPTL7 APOA1 APOL1 APOL3 APOL4 APOL5 ASPA ATP2A1 ATP8B3 B2M BST2 BTN3A1 BTN3A2 BTN3A3 C1QL1 C1QTNF7 C1R C1S C2 C3 CASP1 CCKAR CCL2 CCN5 CD36 CD68 CDC42BPG CFB CHRND CIMAP1B CKM CLEC18A CMPK2 CNN1 COL9A2 CSTA CXCL8 DDX60 EPSTI1 EPYC ETV7 FRAS1 FRZB GCH1 GDF5 GRIA1 GRIP2 GSG1 HELZ2 HERC5 HERC6 HES4 HFE HLA-A HLA-B HLA-C HLA-F HLA-G HS6ST2 IFI27 IFI35 IFI44 IFI44L IFI6 IFIH1 IFIT1 IFIT2 IFIT3 IFITM1 IL15RA IL20RA IL27RA IL6 IRAG1 IRF6 IRF9 ISG15 ITGA8 KREMEN2 KRT18 LAMP5 LGALS3BP LGALS9 LMOD1 LTK LY6E LY75 MAPK15 MASP1 MDK MX1 MX2 NPNT OAS1 OAS2 OAS3 OASL OTOF OVCH2 PARP14 PARP9 PATL2 PLAAT4 PLEKHG4B PLSCR1 PRELP PSMB8 PSMB9 PTN RIGI RSAD2 RTP4 SAMHD1 SCN2A SCRG1 SCT SERPING1 SLC15A3 SLC1A2 SLN SPTBN5 ST8SIA6 SULT1E1 TAGLN TLR3 TM6SF1 TMEM229B TNFRSF10D TNFSF10 TPPP3 TRIM14 TYMP USP18 UTS2R VCAM1 VGLL2

Column: mmc2.xlsx-SET_Significant-DEGs-Table_S2_Significant_DEGs_following_targeting_of_dSaCas9-repressors_to_DUX4
Genes (152): ACSM5 ACTG2 ADRA2B ANGPTL7 APOA1 APOL1 APOL3 APOL4 APOL5 AQP1 ASPA B2M BST2 BTN3A1 BTN3A2 BTN3A3 C1QTNF7 C1R C1S C2 C3 CASP1 CASS4 CCDC150 CCKAR CCL2 CCN5 CD36 CD68 CDC42BPG CFB CHRND CIMAP1B CKM CLEC18A CMPK2 CNN1 COL10A1 COMP CP CRYBG1 CXCL8 CYP1B1 DAW1 DDX60 DTX3L EPSTI1 EPYC ETV7 FRAS1 GDF5 GRIA1 HAAO HERC5 HERC6 HES4 HLA-A HLA-B HLA-C HLA-F HLA-G HS6ST2 ID1 IFI27 IFI35 IFI44 IFI44L IFI6 IFIH1 IFIT1 IFIT2 IFIT3 IFITM1 IL15RA IL20RA IL6 IRAG1 IRF6 IRF9 ISG15 ITGA8 KIAA1755 KREMEN2 KRT18 LAMP5 LGALS3BP LGALS9 LMOD1 LTK LY6E LY75 MAPK10 MAPK15 MASP1 MDK MISP3 MX1 MX2 MYBPC2 NOD2 NPNT NXPH3 OAS1 OAS2 OAS3 OASL OTOF PARP14 PARP9 PATL2 PDPN PLAAT4 PLEKHG4B PLSCR1 PRELP PSMB8 PSMB9 PTHLH PTN PTPRO RASGEF1A RIGI RNF144A RSAD2 RTP4 SAMHD1 SCN2A SCRG1 SEPTIN4 SERPING1 SFRP4 SLC15A3 SLC1A2 SLC6A15 SLN SPTBN5 SULT1E1 TAGLN TAP1 TCN2 TLR3 TM6SF1 TNFRSF10D TNFSF10 TPPP3 TRIM14 TYMP USP18 VCAM1 WDR17 ZMYND12 ZNF536

Column: mmc2.xlsx-SET_Significant-DEGs-Unnamed_13; mmc3.xlsx-Sheet2-Table_S3_Comparison_of_DEGs_following_targeting_of_dSaCas9-repressors_to_DUX4
Genes (151): ACSM5 ACTG2 ADRA2B ANGPTL7 APOA1 APOL1 APOL3 APOL4 APOL5 AQP1 ASPA B2M BST2 BTN3A1 BTN3A2 BTN3A3 C1QTNF7 C1R C1S C2 C3 CASP1 CASS4 CCDC150 CCKAR CCL2 CCN5 CD36 CD68 CDC42BPG CFB CHRND CIMAP1B CKM CLEC18A CMPK2 CNN1 COL10A1 COMP CP CRYBG1 CXCL8 CYP1B1 DAW1 DDX60 DTX3L EPSTI1 EPYC ETV7 FRAS1 GDF5 GRIA1 HAAO HERC5 HERC6 HES4 HFE HLA-A HLA-B HLA-C HLA-F HLA-G HS6ST2 IFI27 IFI35 IFI44 IFI44L IFI6 IFIH1 IFIT1 IFIT2 IFIT3 IFITM1 IL15RA IL20RA IL6 IRAG1 IRF6 IRF9 ISG15 ITGA8 KIAA1755 KREMEN2 KRT18 LAMP5 LGALS3BP LGALS9 LMOD1 LTK LY6E LY75 MAPK10 MAPK15 MASP1 MDK MISP3 MX1 MX2 MYBPC2 NOD2 NPNT NXPH3 OAS1 OAS2 OAS3 OASL OTOF PARP14 PARP9 PATL2 PDPN PLAAT4 PLEKHG4B PLSCR1 PRELP PSMB8 PSMB9 PTHLH PTN PTPRO RASGEF1A RIGI RNF144A RSAD2 RTP4 SAMHD1 SCN2A SCRG1 SERPING1 SFRP4 SLC15A3 SLC1A2 SLC6A15 SLN SPTBN5 SULT1E1 TAGLN TAP1 TCN2 TLR3 TM6SF1 TNFRSF10D TNFSF10 TPPP3 TRIM14 TYMP USP18 VCAM1 WDR17 ZMYND12 ZNF536

Column: mmc2.xlsx-TRD_Significant-DEGs-Table_S2_Significant_DEGs_following_targeting_of_dSaCas9-repressors_to_DUX4
Genes (101): ACSM5 ACTG2 ADRA2B ANGPTL7 APOA1 APOL1 APOL3 B2M BST2 BTN3A2 BTN3A3 C1QTNF7 C1R C1S C2 C3 CCKAR CCL2 CCN5 CFB CIMAP1B CKM CMPK2 CNN1 CP CSTA CYP1B1 DAW1 DDX60 EPSTI1 EPYC ETV7 FRAS1 GDF5 GPRC5C GRIA1 HERC5 HERC6 HES4 HLA-A HLA-B HLA-C HLA-F HLA-G ID1 IFI27 IFI44 IFI44L IFI6 IFIH1 IFIT1 IFIT2 IFIT3 IFITM1 IL20RA IRF6 ISG15 ITGA8 KREMEN2 KRT18 LAMP5 LGALS3BP LMOD1 LTK LY6E LY75 MASP1 MDK MX1 MX2 NPNT OAS1 OAS2 OAS3 OASL OTOF PARP14 PARP9 PDPN PRELP PSMB9 PTN RIGI RSAD2 SAMHD1 SCRG1 SERPING1 SLC15A3 SLC1A2 SLN SPTBN5 SULT1E1 TLR3 TM6SF1 TNFRSF10D TNFSF10 TPPP3 TRIM14 TYMP USP18 VCAM1

Column: mmc2.xlsx-TRD_Significant-DEGs-Unnamed_14; mmc3.xlsx-Sheet1-Table_S3_Comparison_of_DEGs_following_targeting_of_dSaCas9-repressors_to_DUX4
Genes (101): ACSM5 ACTG2 ADRA2B ANGPTL7 APOA1 APOL1 APOL3 B2M BST2 BTN3A2 BTN3A3 C1QTNF7 C1R C1S C2 C3 CCKAR CCL2 CCN5 CFB CIMAP1B CKM CMPK2 CNN1 CP CSTA CYP1B1 DAW1 DDX60 EPSTI1 EPYC ETV7 FRAS1 GDF5 GPRC5C GRIA1 HERC5 HERC6 HES4 HFE HLA-A HLA-B HLA-C HLA-F HLA-G IFI27 IFI44 IFI44L IFI6 IFIH1 IFIT1 IFIT2 IFIT3 IFITM1 IL20RA IRF6 ISG15 ITGA8 KREMEN2 KRT18 LAMP5 LGALS3BP LMOD1 LTK LY6E LY75 MASP1 MDK MX1 MX2 NPNT OAS1 OAS2 OAS3 OASL OTOF PARP14 PARP9 PDPN PRELP PSMB9 PTN RIGI RSAD2 SAMHD1 SCRG1 SERPING1 SLC15A3 SLC1A2 SLN SPTBN5 SULT1E1 TLR3 TM6SF1 TNFRSF10D TNFSF10 TPPP3 TRIM14 TYMP USP18 VCAM1

Column: mmc4.xlsx-Sheet1-Table_S4_Changes_in_expression_among_developmental_and_myogenic_DEGs_following_targeting_of_dSaCas9-repressors_to_DUX4
Caption: dSaCas9-repressors to DUX4, Table S3. Comparison of DEGs following targeting of dSaCas9-repressors to DUX4, **Table S4. Changes in expression among developmental and myogenic DEGs following targeting of dSaCas9-repressors to DUX4**  Table S4. Changes in expression among developmental and myogenic DEGs following targeting of dSaCas9-repressors to DUX4
Genes (23): ACSM5 CKM CMPK2 COL10A1 COL9A2 FRAS1 FRZB GRIA1 ITGA8 KREMEN2 LY6E MEF2C MYBPC2 MYH1 MYOD1 MYOG PARP14 PRELP SPTBN5 TM6SF1 TPPP3 TRIM14 TYMP

Column: mmc4.xlsx-Sheet1-Unnamed_1
Genes (24): ACSM5 CKM CMPK2 COL10A1 COL9A2 FRAS1 FRZB GRIA1 ID1 ITGA8 KREMEN2 LY6E MEF2C MYBPC2 MYH1 MYOD1 MYOG PARP14 PRELP SPTBN5 TM6SF1 TPPP3 TRIM14 TYMP

Column: mmc3.xlsx-Sheet5-Table_S3_Comparison_of_DEGs_following_targeting_of_dSaCas9-repressors_to_DUX4
Caption: strongly supports this conclusion (Table S2. Significant DEGs following targeting of dSaCas9-repressors to DUX4, **Table S3. Comparison of DEGs following targeting of dSaCas9-repressors to DUX4**)  Table S3. Comparison of DEGs following targeting of dSaCas9-repressors to DUX4
Genes (176): ABCA12 ACSM5 ACTG2 ADGRB1 ADRA2B ANKRD29 ANXA10 APOBEC3D APOL1 APOL3 ASPA ATP2A1 B2M BANK1 BATF2 BGN BPI BST2 C1R C1S C2 CASP1 CCKAR CD226 CDS1 CELSR1 CFB CHAC1 CHST6 CIMAP1B CMPK2 CNN1 COL10A1 COL24A1 COMP CYP2E1 DDX25 DDX60 DLX3 DNAH12 DOK6 EN2 EPHA7 EPSTI1 EPYC ESRRG ETV7 FBN2 FBXO39 FER1L5 FLG2 FRZB GBP4 GDF5 GLIPR1L2 GPAT3 GPNMB GRIA1 GRIN2B GSG1 H4C13 HERC5 HERC6 HFE HLA-A HLA-B HLA-C HLA-F HLA-G HRCT1 HRNR HS6ST2 IFI27 IFI44 IFI44L IFI6 IFIH1 IFIT1 IFIT2 IFIT3 IFITM1 IL21R IL27RA IL5 INHBE IRF6 IRF9 IRS4 ISG15 KCNG1 KIAA1755 KRT18 LAMP5 LCNL1 LGALS3BP LGALS9 LRGUK LTK LY6E MASP1 MDK MNDA MROH9 MUC20 MX1 MX2 MYRIP NECTIN4 NEURL1 NIBAN1 NPAS3 NRGN OAS1 OAS2 OAS3 OASL OR52H1 OTOF PARD6A PARM1 PARP14 PARP9 PATL2 PCDH1 PDE6A PDPN PKP2 PLEKHA7 PLSCR1 PPARGC1B PSAT1 PTN PYGM RAB27B RASL11B REC8 RFX8 RGR RIGI RIMS3 RNF144A RSAD2 SAMD11 SAMHD1 SBK2 SCN2A SERPING1 SLC14A2 SLC15A3 SLC35G6 SLC47A2 SLC7A2 SLC7A4 SLC7A8 SLCO2A1 SMTNL1 SOX5 SPNS2 SPTBN5 SULT1E1 SYT15 TAGLN TCN2 TLDC2 TLE2 TLR3 TM6SF1 TMEM229B TNFRSF10D TNFSF10 TSLP USP18 VCAM1 WDR17 XAF1 ZNF536

Column: mmc3.xlsx-Sheet6-Table_S3_Comparison_of_DEGs_following_targeting_of_dSaCas9-repressors_to_DUX4
Genes (28): ACSM5 ACTG2 CCKAR CKM CMPK2 CNN1 CSTA DAW1 EPYC ETV7 FRAS1 GPRC5C GRIA1 HES4 ITGA8 KREMEN2 LMOD1 LY6E PARP14 PRELP SCRG1 SLN SPTBN5 SULT1E1 TM6SF1 TPPP3 TRIM14 TYMP

Column: mmc3.xlsx-Sheet6-Unnamed_1
Genes (45): ACSM5 ACTG2 APOL4 APOL5 ASPA CASS4 CCKAR CDC42BPG CHRND CKM CMPK2 CNN1 COL10A1 DAW1 EPYC ETV7 FRAS1 GRIA1 HAAO HES4 HS6ST2 ITGA8 KREMEN2 LMOD1 LY6E MAPK15 MYBPC2 NXPH3 PARP14 PATL2 PLAAT4 PLEKHG4B PRELP PTHLH RASGEF1A SLC6A15 SLN SPTBN5 SULT1E1 TAGLN TM6SF1 TPPP3 TRIM14 TYMP ZNF536

Column: mmc3.xlsx-Sheet6-Unnamed_2
Genes (46): ACSM5 ACTG2 APOL4 APOL5 ASPA ATP8B3 C1QL1 CCKAR CDC42BPG CHRND CKM CMPK2 CNN1 COL9A2 CSTA EPYC ETV7 FRAS1 FRZB GRIA1 HELZ2 HES4 HS6ST2 ITGA8 KREMEN2 LMOD1 LY6E MAPK15 OVCH2 PARP14 PATL2 PLAAT4 PLEKHG4B PRELP SCRG1 SCT SLN SPTBN5 ST8SIA6 SULT1E1 TAGLN TM6SF1 TPPP3 TRIM14 TYMP VGLL2

Column: mmc3.xlsx-Sheet6-Unnamed_3
Genes (29): ACTG2 APOL5 ASPA CMPK2 CNN1 COL10A1 CSTA EN2 EPYC ETV7 FRZB GPRC5C GRIA1 ITGA8 KREMEN2 LMOD1 LY6E PARP14 SCRG1 SLC6A15 SLN SPTBN5 SULT1E1 TAGLN TM6SF1 TPPP3 TRIM14 TYMP ZNF536

Column: mmc3.xlsx-Sheet6-Unnamed_4
Genes (56): ACSM5 ACTG2 ASPA CCKAR CDS1 CHST6 CMPK2 CNN1 COL10A1 COL24A1 DDX25 DLX3 DNAH12 EN2 EPYC ESRRG ETV7 FBN2 FER1L5 FRZB GPAT3 GRIA1 GRIN2B HS6ST2 IRS4 KCNG1 LRGUK LY6E MUC20 MYRIP NPAS3 NRGN OR52H1 PARM1 PARP14 PATL2 PCDH1 PDE6A PKP2 PLEKHA7 PSAT1 PYGM RASL11B REC8 RFX8 RGR SBK2 SLCO2A1 SMTNL1 SOX5 SPTBN5 SULT1E1 TAGLN TLE2 TM6SF1 ZNF536

Column: mmc3.xlsx-Sheet6-Unnamed_12
Genes (6): CASS4 HAAO MYBPC2 NXPH3 PTHLH RASGEF1A

Column: mmc3.xlsx-Sheet6-Unnamed_13
Genes (8): ATP8B3 C1QL1 COL9A2 HELZ2 OVCH2 SCT ST8SIA6 VGLL2

Column: mmc3.xlsx-Sheet6-Unnamed_15
Genes (35): CDS1 CHST6 COL24A1 DDX25 DLX3 DNAH12 ESRRG FBN2 FER1L5 GPAT3 GRIN2B IRS4 KCNG1 LRGUK MUC20 MYRIP NPAS3 NRGN OR52H1 PARM1 PCDH1 PDE6A PKP2 PLEKHA7 PSAT1 PYGM RASL11B REC8 RFX8 RGR SBK2 SLCO2A1 SMTNL1 SOX5 TLE2

Column: mmc3.xlsx-Sheet7-Unnamed_1
Genes (14): ATP8B3 C1QL1 CASS4 COL9A2 HAAO HELZ2 MYBPC2 NXPH3 OVCH2 PTHLH RASGEF1A SCT ST8SIA6 VGLL2
